Paper: PMC10300321
Gene lists read by software from the paper's tables and supplementary files (Rummagene). Names were converted to human gene symbols, whatever the organism studied; row order is not kept.

Column: mmc7.docx-5-Genes
Caption: Supplemental material and caption
Genes (9): BMPR1A ACVR1 BMPR2 BMP6 BMP2 SMAD4 SMAD3 GAPDH SMAD2
